Source: Rummagene, which extracts columns of genes from supplementary tables. Genes are given as human symbols even where the study used another organism, and not in the table's order.

Genes (10): IL6 CDK1 MAPK1 ADAM17 AR CDK4 MAPK8 MAPK14 MMP9 WEE1
Column: ijbms-27-1300.nxml-Table_1-Receptor

Paper: PMC11366947
